Source: Rummagene, which extracts columns of genes from supplementary tables. Genes are given as human symbols even where the study used another organism, and not in the table's order.

Genes (5): SP1 SP2 SP3 SP4 SP5
Column: ijn-14-5435.nxml--Solidified_powder
Caption: revealed that SP1 showed a highly caking, very wet powder with very poor flowability (**Table 4**)  Effect of liquid formulation/adsorbent ratio on the flow properties of solidified powderSP1SP2SP3SP4SP5

Paper: PMC6645612
